Gene lists read by software from the paper's tables and supplementary files (Rummagene). Names were converted to human gene symbols, whatever the organism studied; row order is not kept.

Genes (99): SKI, CACNA1E, SPAST, LRRC4C, KDM6B, PHF21A, GABRB2, SYNGAP1, CELF4, ANKRD11, IRF2BPL, NR3C2, GIGYF1, UBR1, NUP155, AP2S1, SHANK2, POGZ, MAP1A, NCOA1, TBR1, MED13L, ANK2, NSD1, MYT1L, GNAI1, BCL11A, ELAVL3, CORO1A, PRR12, ASH1L, PPP1R9B, TBL1XR1, TCF20, RFX3, DNMT3A, PTK7, PTEN, PAX5, PPP5C, FOXP2, TM9SF4, SMARCC2, PPP2R5D, DPYSL2, VEZF1, RORB, SHANK3, HECTD4, TLK2, SCN2A, SETD5, WAC, GRIA2, NACC1, CHD8, PHF2, DSCAM, TRAF7, TRIM23, HDLBP, ZMYND8, TRIP12, CACNA2D3, MKX, KCNMA1, GRIN2B, SIN3A, DEAF1, DYRK1A, MBD5, LDB1, KCNQ3, KMT5B, KMT2C, TCF4, KMT2E, NRXN1, TEK, GABRB3, KIAA0232, SLC6A1, TCF7L2, GFAP, SATB1, CHD2, SRPRA, CTNNB1, PHF12, ADNP, DIP2A, SCN1A, STXBP1, FOXP1, CREBBP, ARID1B, ASXL3, DYNC1H1, TAOK1
Column: 41380_2025_2997_MOESM9_ESM.xlsx-ASD_lib_sequences-Target_gene

Genes (52): TLK2, PPP2R5D, GNAI1, TCF4, TRIP12, ARID1B, SETD5, CORO1A, KMT2C, DYRK1A, STXBP1, ANKRD11, TBL1XR1, FOXP1, TM9SF4, DPYSL2, PTEN, AP2S1, DNMT3A, PHF12, TAOK1, KDM6B, SATB1, NACC1, PPP1R9B, TRAF7, PTK7, ADNP, SMARCC2, KMT5B, POGZ, WAC, MED13L, CREBBP, IRF2BPL, DYNC1H1, SKI, SIN3A, KMT2E, TCF7L2, CHD2, CHD8, PRR12, VEZF1, LDB1, CTNNB1, ZMYND8, TCF20, SRPRA, PPP5C, GIGYF1, HDLBP
Column: 41380_2025_2997_MOESM10_ESM.xlsx-Sheet1-Target_gene

Paper: PMC12339388
